Source: Rummagene, which extracts columns of genes from supplementary tables. Genes are given as human symbols even where the study used another organism, and not in the table's order.

Genes (41): TRIB1, EGR2, SGK1, SLC6A2, HSPA1B, H2BC21, FOS, CSF2, MGLL, TNFAIP3, PDCD1LG2, CMPK2, HSPA8, BMF, TNFRSF19, DUSP1, EID3, RHOB, CYP1A1, KLRC3, IL33R, DKK1, SP5, DCUN1D3, ANKRD1, HSPA1A, TXNIP, CXCR2, SERPINB2, OASL, OLR1, DHRS2, LOC102724428, CCN2, AKAP12, NFKBIZ, RSAD2, PIGR, EGR3, PLK2, ADM
Column: peerj-11-14630-s002.docx-0-Gene_id
Caption: low temperature treatment, the expression of HSPA8, HSPA1A, HSPA1B, PLK2 and TXNIP changed significantly (**Table S1**)  Differentially expressed genes response to stimulus in GO enrichment analysis  Click here for additional data file

Genes (40): TNFRSF19, DKK1, CCN2, OLR1, DHRS2, PDCD1LG2, FOS, OASL, HSPA1A, SGK1, KLRC3, CMPK2, MGLL, SERPINB2, RHOB, ADM, TNFAIP3, EGR3, CXCR2, CSF2, H2BC21, DCUN1D3, DUSP1, EGR2, PLK2, SLC6A2, EID3, CYP1A1, NFKBIZ, IL33R, RSAD2, ANKRD1, AKAP12, SP5, BMF, PIGR, TRIB1, TXNIP, HSPA8, HSPA1B
Column: peerj-11-14630-s002.docx-0-Gene_name

Genes (5): HSPA1B, TXNIP, PLK2, HSPA1A, HSPA8
Column: peerj-11-14630-s001.docx-0-Gene_id; peerj-11-14630-s001.docx-0-Gene_name
Caption: Differentially expressed genes in cell samples treated at 37° C and 22° C  Click here for additional data file

Genes (8): DUSP1, MEF2C, HSPA8, HSPA1A, HSPA1B, TGFB2, FGF5, FOS
Column: peerj-11-14630-s003.docx-0-gene_id; peerj-11-14630-s003.docx-0-gene_name
Caption: treatment. HSPA8, HSPA1A and HSPA1B, which were all involved in the MAPK signaling pathway **Table S3**  Differentially expressed genes in MAPK signaling pathway in KEGG analysis  Click here for additional data file

Paper: PMC9854382
